Paper: PMC5270461
Source: Rummagene, which extracts columns of genes from supplementary tables. Genes are given as human symbols even where the study used another organism, and not in the table's order.

Column: 13637_2014_Article_20.nxml--Unnamed_0
Caption: and Θ consists of 829 mutated networks. The classification results are shown in Table **4**  The expected undesirable mass after intervention and the OBC error rate for the stress response networkp14ARFATRATMCHEK1CHEK2MDM2MDMX
Genes (6): ATM, ATR, CHEK1, CHEK2, MDM2, MDM4
